Gene lists read by software from the paper's tables and supplementary files (Rummagene). Names were converted to human gene symbols, whatever the organism studied; row order is not kept.

Genes (56): FOXO4 GLIS2 GOSR2 GRIK2 HMGB2 HMOX1 HOXC5 HRH1 HS3ST5 IGF1R IL21 ING2 IRF7 JMY KCNA3 KIF5A KLK8 KRT2 MAN1A2 MAP3K9 MAP4K5 MED7 MMS19 MRPS24 NDUFS3 NEUROD2 NOLC1 NOTCH1 NOTCH2 NPM1 PCDH8 POLR2G POU4F2 POU5F1 PPP1CA PREB PTPN6 RCVRN RORB SARS2 SERGEF SFTPD SIGIRR SIRPG SMPD3 SOD1 SON SPRR3 SRGN SYT1 TBX3 TNFRSF11A TNK2 TXNL4A WNK1 ZNF354A
Column: pone.0123047.s004.xlsx-Table_S3_C5_BP_trt_5_-_trt_0-Unnamed_295
Caption: Romer Biological Process gene set analysis comparing 5 mg/kg morphine (trt5) to control (trt0).(XLSX)  Click here for additional data file

Genes (55): FOXP2 GLIS3 GOT2 GRIK3 HNF1A HOXC6 HRH2 HSBP1 IGFBP3 IL24 ING4 IRF8 JUNB KCNA4 KIFC3 KRT1 KRT4 MAN1C1 MAP4K1 MAPK11 MEIS2 MNAT1 MRPS7 NEBL NEUROG1 NOP14 NOTCH2 NPM1 NUAK2 PCDHB10 POLR2I POU6F1 POU6F2 PPP1R17 PRKAR1A PYY RDH10 RPL10A SEPSECS SHROOM2 SIGIRR SIT1 SMAD2 SMPD4 SON SPHK1 SREBF1 SRSF10 TAS1R2 TGFA TNFRSF8 TNKS UPK1A WNK2 ZNF367
Column: pone.0123047.s004.xlsx-Table_S3_C5_BP_trt_5_-_trt_0-Unnamed_296
Caption: Romer Biological Process gene set analysis comparing 5 mg/kg morphine (trt5) to control (trt0).(XLSX)  Click here for additional data file

Genes (54): FRZB GLMN GRHPR GRIK4 HNF1B HOXD13 HRH3 HSP90B1 IGFBP6 IL2RA INHBA JAZF1 JUND KCNA5 KLK8 KRT10 LAMA1 MAN2B1 MAP4K2 MAPK12 MEN1 MNX1 MTIF2 NF1 NFAM1 NOP56 NOTCH4 NUAK2 NUDT2 PCDHB11 POLR2J POU6F2 PPARD PPP2CA PRPF6 QRFP RDH12 RTN4 SFTPD SKAP1 SLC25A1 SLC25A10 SMAD3 SOAT1 SPHK1 SRSF12 SST TAS1R3 TGFB1 TNFRSF9 TOLLIP USP39 WNK3 ZNF593
Column: pone.0123047.s004.xlsx-Table_S3_C5_BP_trt_5_-_trt_0-Unnamed_297
Caption: Romer Biological Process gene set analysis comparing 5 mg/kg morphine (trt5) to control (trt0).(XLSX)  Click here for additional data file

Genes (55): FSHR GLP2R GRIN2A GRM4 HNF4A HPRT1 HSPA1B HTR1B IGFBP7 IL2RB INTS1 JMJD1C KAT2A KCNA6 KNG1 KRT13 LAMB1 MAP2K6 MAP4K3 MAPK13 MRE11 MRTFB MTIF3 NFATC1 NFE2 NOP58 NPHP3 NUDT2 NUP62 PCDHB13 POLR2K PPARD PPARG PPP2CB PTF1A QRFPR RDH5 RTN4RL1 SIGIRR SLA2 SLC25A15 SOAT2 SOD1 SPN SSR1 SST SSTR1 SSTR3 TAS2R1 TGFB2 TNFSF12 TP53RK VAMP3 WNK4 ZNF76
Column: pone.0123047.s004.xlsx-Table_S3_C5_BP_trt_5_-_trt_0-Unnamed_298
Caption: Romer Biological Process gene set analysis comparing 5 mg/kg morphine (trt5) to control (trt0).(XLSX)  Click here for additional data file

Genes (55): FST GOLT1B GRIN2B GSK3B HNF4G HNRNPAB HSPA9 HTR1D IL10 IL3 INTS10 JMY KAT5 KCNAB1 KMT2A KRT12 KRT14 LAMC1 MAP3K10 MAP3K20 MAP4K4 MAPK14 MRPL12 MTRF1 NFATC2 NLGN1 NPLOC4 NPM1 NUP62 OPA1 PCDHB14 POLR2L PPARGC1B PPP1R17 PPP2R1A RAMP1 RARB RDH8 RIDA RTN4RL2 SLC25A10 SMAD3 SNRK SOD1 SPRED1 SSR2 SSTR2 SSTR3 ST8SIA2 STAT1 TAS2R14 TIMELESS TNFSF13 TRIB1 VCL
Column: pone.0123047.s004.xlsx-Table_S3_C5_BP_trt_5_-_trt_0-Unnamed_299
Caption: Romer Biological Process gene set analysis comparing 5 mg/kg morphine (trt5) to control (trt0).(XLSX)  Click here for additional data file

Genes (55): FZD9 GPHRA GRIN2C GUCA1B HNRNPAB HOXC10 HSBP1 HSPB1 HTR1E IL11 IL4 INTS12 JUNB KAT6A KCNAB3 KRT15 LAMP3 LDLR MAP3K11 MAP4K5 MAPK8 MLLT1 MSTN MVK NFATC3 NMUR2 NPM1 NPPB OPA1 PAWR PCDHB16 POU1F1 PPP2R2A PPP2R5D PQBP1 RAPGEF4 RB1 RGR RUNX1 SLC5A7 SMG1 SOCS5 SPHK1 SPRED2 ST8SIA3 STAP1 STAT1 STC1 STK17A TAS2R16 TIPIN TNFSF13B TRIB2 VIL1 ZDHHC13
Column: pone.0123047.s004.xlsx-Table_S3_C5_BP_trt_5_-_trt_0-Unnamed_300
Caption: Romer Biological Process gene set analysis comparing 5 mg/kg morphine (trt5) to control (trt0).(XLSX)  Click here for additional data file

Genes (53): GAA GRIK2 GRK1 GUCA2B HNRNPF HPRT1 HSF4 HTATIP2 HTR1F IL1A IL6 INTS2 JUND KAT6B KCNB2 KRT16 LDOC1 LPA MAP3K12 MAPK12 MAPK9 MLLT6 MTF1 NACA NFE2 NOL8 NPM2 NPR1 PAWR PAX3 PCDHB2 POU2AF1 PPP2R3A PPT1 PRDM1 RAPGEFL1 RBAK RGS16 S100B SMG5 SOD1 SPTLC1 ST8SIA4 STARD3 STAT1 STC2 STK17A STK17B TAS2R43 TMEM8B TNFSF15 VWF ZDHHC17
Column: pone.0123047.s004.xlsx-Table_S3_C5_BP_trt_5_-_trt_0-Unnamed_301
Caption: Romer Biological Process gene set analysis comparing 5 mg/kg morphine (trt5) to control (trt0).(XLSX)  Click here for additional data file

Genes (55): GATA4 GRK4 GRM4 GULP1 HOXC5 HRK HSP90AA1 HTR2B ID1 IL1B IL7 INTS3 KAT2A KAT7 KCNC1 KRT17 LGI1 LPAR3 MAP3K13 MAPK15 MAPKAPK3 MMS19 MXD4 NANP NFKB2 NOP58 NPTN NSD1 PAX3 PAX7 PCDHB3 POU2F2 PPP2R3B PREB PROP1 RASD1 RBBP8 RHO S1PR3 SMG6 SP2 SPN SREBF1 STEAP2 STK17B STK3 STK36 STT3A SYK TAS2R5 TNFSF4 TOP3A TSSK2 WAS ZNF675
Column: pone.0123047.s004.xlsx-Table_S3_C5_BP_trt_5_-_trt_0-Unnamed_302
Caption: Romer Biological Process gene set analysis comparing 5 mg/kg morphine (trt5) to control (trt0).(XLSX)  Click here for additional data file

Genes (52): GATA6 GRK5 GSK3B HBA2 HOXC6 HSP90AA1 HSP90AB1 HTR4 ID2 IL2 ING4 INTS4 KAT6A KAT8 KCNC3 KRT19 LIF LPL MAP3K2 MAPK3 MBIP MNAT1 MYBBP1A NDST1 NFX1 NOTCH2 NUAK2 PAX7 PCBP4 PCDHB4 POU2F3 PRKAR1A PRPS1 PTPA RBM14 RGR RIMS1 SALL1 SMG7 SPACA3 SPR SREBF2 STK3 STK4 STRADA STT3B TACR1 TGFB2 TOB1 TP53 TSSK3 WASF3
Column: pone.0123047.s004.xlsx-Table_S3_C5_BP_trt_5_-_trt_0-Unnamed_303
Caption: Romer Biological Process gene set analysis comparing 5 mg/kg morphine (trt5) to control (trt0).(XLSX)  Click here for additional data file

Genes (53): GCM2 GRK6 GTF2H1 HBB HOXD13 HSP90AB1 HSPB1 HTR6 ID3 IFNL1 INHA INTS5 KAT6B KCNC4 KCNIP3 KRT2 LMO1 LTB4R MAP3K3 MAPK4 MBL2 MNT MYC NDUFA13 NFYA NPC1 NUBP1 NUDT2 PCBP4 PCDHB5 PCSK9 POU4F1 PPP2R5C PRPF6 PSPN RBPJ RGS1 RIT2 SCG2 SNAP23 SPI1 ST3GAL6 STK4 STRADB SULT1A2 TAX1BP1 TFPI TLR1 TNNT2 TOB2 TP53BP2 TSSK4 WASL
Column: pone.0123047.s004.xlsx-Table_S3_C5_BP_trt_5_-_trt_0-Unnamed_304
Caption: Romer Biological Process gene set analysis comparing 5 mg/kg morphine (trt5) to control (trt0).(XLSX)  Click here for additional data file

Genes (53): GDA GRM1 HBQ1 HCFC1 HPRT1 HTATIP2 HTR7 ID4 IL2RB INHBA INTS6 KAT7 KCND3 KDM5A KRT31 LRP1 LUM MAP3K6 MAPK6 MCM7 MNX1 MYCN NECAB3 NFYB NPC2 NUMA1 NUP62 PCDHB6 PCSK9 PDCD1 POU4F2 PPP5C PTEN PTF1A REST RGS11 RLBP1 SCMH1 SNAP29 SPINK5 ST6GALNAC4 STX16 SUMO1 TAX1BP1 TBX3 TGFB1 TGFB2 TLR3 TOP1 TP53I11 TPD52L1 TSSK6 WIPF1
Column: pone.0123047.s004.xlsx-Table_S3_C5_BP_trt_5_-_trt_0-Unnamed_305
Caption: Romer Biological Process gene set analysis comparing 5 mg/kg morphine (trt5) to control (trt0).(XLSX)  Click here for additional data file

Genes (54): GDF10 GRM2 HCLS1 HCN2 HTATSF1 HTR1A HUS1 IER3 IL3 INTS7 IP6K2 KAT8 KCNE1 KDM5B KRT32 LRP5 MAL MAP3K8 MAPK8 MDK MRPL12 MYF5 NFE2L1 NFYC NPHP3 NUSAP1 OPA1 PCDHB9 PDCD1 PDCD2 POU6F2 PPP6C PTN RARB RGS12 RIDA RIPPLY1 ROM1 SCML1 SNAPIN ST6GAL1 ST6GALNAC6 STX18 TAB1 TBX3 TBX5 TGFB2 TLR1 TLR4 TOR1A TPX2 TSC1 TTN ZFYVE9
Column: pone.0123047.s004.xlsx-Table_S3_C5_BP_trt_5_-_trt_0-Unnamed_306
Caption: Romer Biological Process gene set analysis comparing 5 mg/kg morphine (trt5) to control (trt0).(XLSX)  Click here for additional data file

Genes (54): CILK1 CRIPTO GDF11 GRM3 HCN4 HIF1A HSBP1 HTR2B ID1 IFI6 IL4 INTS8 JMY KCNE2 KCNIP3 KHDRBS1 KRT34 LRPAP1 MAP3K9 MAPK1 MAPKAPK2 MEFV MSC MYF6 NKRF NLRP12 NPPA OPA1 PAX7 PCSK1 PDCD2 PDCD5 PPARA PRDX4 PTPRZ1 RB1 RGS14 RNF14 RP1 SCML2 SNCAIP ST8SIA1 STX5 SYK TAOK2 TBX5 THBD TLR3 TLR6 TOR1B TRIAP1 TSHR TWF1 ZW10
Column: pone.0123047.s004.xlsx-Table_S3_C5_BP_trt_5_-_trt_0-Unnamed_307
Caption: Romer Biological Process gene set analysis comparing 5 mg/kg morphine (trt5) to control (trt0).(XLSX)  Click here for additional data file

Genes (53): ANOS1 CRIPTO GDNF GRM4 HFE HIPK2 HSF4 HTT ID2 IFI16 IFITM1 IL6 INTS9 KCNF1 KDM5A KLF10 KRT5 LST1 MAP4K1 MARK1 MBP MGLL MSL3 MYO6 NKX2-5 NOD1 NPPB OPTN PCBP4 PCSK2 PDCD5 PDCD6 PPARD PRKAA1 PTS RBAK RGS16 RNF4 RP2 SEMA3B SQSTM1 ST8SIA3 STX7 TAPBP TARBP2 TGFB1 TLR4 TLR7 TMPRSS6 TRPV1 TSPAN31 TTK TXK
Column: pone.0123047.s004.xlsx-Table_S3_C5_BP_trt_5_-_trt_0-Unnamed_308
Caption: Romer Biological Process gene set analysis comparing 5 mg/kg morphine (trt5) to control (trt0).(XLSX)  Click here for additional data file

Genes (52): CRIPTO GFRA3 GRM5 HIP1 HIVEP3 HSP90AA1 ICOSLG ID3 IFI6 IFNW1 IL7 IRF1 KCNG2 KCNH1 KDM5B KLF11 KRT6A LY86 MAP4K2 MARK2 MEOX2 MIA3 MTERF1 MYOD1 NLRC3 NPR1 PACSIN2 PCSK5 PCSK9 PDCD6 PDCD7 PPARG PRKAA2 RACGAP1 RBBP8 RGS19 RORB RPE65 SEMA4F SRGN ST8SIA5 SUN2 TARBP2 TGFB1 TGFB2 TLR6 TLR8 TNFAIP6 TSC1 TTK TTN TYK2
Column: pone.0123047.s004.xlsx-Table_S3_C5_BP_trt_5_-_trt_0-Unnamed_309
Caption: Romer Biological Process gene set analysis comparing 5 mg/kg morphine (trt5) to control (trt0).(XLSX)  Click here for additional data file

Genes (52): CXCL8 GHR GRM6 HMGA1 HNRNPA1 HSP90AB1 ID4 IFI16 IFNAR1 IGF1R IRF2 KCNH1 KCNIP2 KHDRBS1 KLF12 KRT6B LYN MAP4K3 MARK4 MICA MPZ MTF1 MZF1 NLRP3 NPC1L1 NPR2 PAFAH1B1 PCSK6 PDCD5 PDCD7 PDE1B PPARGC1A PRKACB RAPGEFL1 RBM14 RGS2 RPGR RPL6 SERPINF1 SRSF10 STARD3 SYN3 TGFA TGFB2 TIA1 TLR7 TLR9 TNFRSF1A TUBE1 TULP4 UHMK1 UMOD
Column: pone.0123047.s004.xlsx-Table_S3_C5_BP_trt_5_-_trt_0-Unnamed_310
Caption: Romer Biological Process gene set analysis comparing 5 mg/kg morphine (trt5) to control (trt0).(XLSX)  Click here for additional data file

Genes (53): CCAR2 GHRHR GRM7 HMOX1 HNRNPA2B1 HSPB1 IFNA2 IFNAR2 IFNK IGFBP3 ILF3 IRF3 KCNH2 KLF10 KLF13 KRT83 MAGED1 MAP4K4 MAST1 MICB MTHFR MXD4 MYO18A NAA15 NME2 NPTN NQO1 PAK1 PDCD6 PDE1B PDE7B PDIA2 PPARGC1B PRKAG1 RBM45 RBPJ RGS20 RPS6KA4 RRH SFRP1 SRSF12 STS SYNRG TBX1 TGFB1 TIA1 TLR8 TM4SF4 TP53 TUBG1 TXNRD2 ULK1 UTP20
Column: pone.0123047.s004.xlsx-Table_S3_C5_BP_trt_5_-_trt_0-Unnamed_311
Caption: Romer Biological Process gene set analysis comparing 5 mg/kg morphine (trt5) to control (trt0).(XLSX)  Click here for additional data file

Genes (51): GHRL GRM8 HNF1A HOMER3 HTATIP2 IFNB1 IGF2BP2 IGFBP6 ING1 IRF7 KCNH3 KLF11 KLF4 KLK8 KRT85 MAP3K11 MAP4K5 MAST2 MINK1 MTNR1B MYBBP1A MYO18A NAA16 NOD2 NPY NR0B1 PAM PDCD7 PDGFA PDIA2 PEA15 PRKCB RCAN1 REST RGS3 RPS6KA5 RS1 SFRP5 SSR1 STUB1 SYT1 TCF12 THY1 TIAL1 TLR9 TM4SF5 TPST1 UBB UGT1A6 UQCRB VEGFA
Column: pone.0123047.s004.xlsx-Table_S3_C5_BP_trt_5_-_trt_0-Unnamed_312
Caption: Romer Biological Process gene set analysis comparing 5 mg/kg morphine (trt5) to control (trt0).(XLSX)  Click here for additional data file

Genes (51): GHSR GRP HNF1B HOOK2 HTATSF1 IFT57 IGF1 IGFBP3 IGFBP7 ING4 IRF8 KCNH4 KLF12 KLF5 KRT18 KRT9 MAPK12 MAPRE1 MATK MLH1 MUC2 MYC NANOG NOTCH2 NR5A1 NTF4 PEA15 PGF PHB1 PRDM1 PRKCD RGS4 RIPPLY1 RND1 RREB1 RTP3 SFTPB SSR2 SULT2A1 SYTL4 TCF7 TENT4A TIAL1 TLR2 TLR6 TNFRSF8 TRPC3 UBE2C UGT1A9 UQCRC1 VEGFB
Column: pone.0123047.s004.xlsx-Table_S3_C5_BP_trt_5_-_trt_0-Unnamed_313
Caption: Romer Biological Process gene set analysis comparing 5 mg/kg morphine (trt5) to control (trt0).(XLSX)  Click here for additional data file

Genes (52): CIAO3 GJB1 GRPR HNF4A HPS4 ID1 IGF1 IGF1R IGSF1 IL10 ING5 IRF9 KCNIP2 KLF4 KLF7 KRT19 KRTAP5-9 MAPK15 MAPRE2 MCRS1 MMRN1 MYBPC3 MYCN NOTCH4 NSDHL NUPR1 PBRM1 PF4 PGR PHB1 PHLDA2 PRDM4 PRKCE RGS5 RNF103 RNF14 RSF1 RTP4 SHH STAP1 SULT2B1 TAMM41 TGFB1 TLR2 TMX1 TNF TNIP1 TRPV4 UGT2A1 UHMK1 UQCRC2 VHL
Column: pone.0123047.s004.xlsx-Table_S3_C5_BP_trt_5_-_trt_0-Unnamed_314
Caption: Romer Biological Process gene set analysis comparing 5 mg/kg morphine (trt5) to control (trt0).(XLSX)  Click here for additional data file

Genes (52): ELP1 GJB5 GUCA1B HNRNPAB HPX ID2 IGFBP3 IKBKE IL11 INHA ISG20 KCNJ1 KLF7 KLF9 KRT2 LAMA2 MAPK3 MARK4 MDM2 MMS19 MYBPH MYEF2 NBN NPAS2 OAZ1 OPRL1 PCLO PHB1 PHEX PHLDA2 PIK3R2 PRKAR1A PRKCG RGS9 RNF4 ROBO1 RUNX1 SAG SHROOM1 STARD3 TAP2 TGFB2 TMX1 TNF TNFSF15 TRAK1 TRNAU1AP TULP4 UGT2B11 UHRF2 UQCRH VIP
Column: pone.0123047.s004.xlsx-Table_S3_C5_BP_trt_5_-_trt_0-Unnamed_315
Caption: Romer Biological Process gene set analysis comparing 5 mg/kg morphine (trt5) to control (trt0).(XLSX)  Click here for additional data file

Genes (52): FYRD1 GLI1 GUCY2C HOXC10 HRH3 ID3 IKBIP IKBKB IKBKG IL17F INHBA IVNS1ABP KCNJ10 KLF9 LALBA LAMA3 LANCL2 MAPK4 MAS1 MERTK MNAT1 MYCBPAP MYF5 NCBP1 NPM1 OCA2 OSGIN1 PDPK1 PI4KA PIK3R2 PIM1 PRKCH PRPF6 RHO ROBO2 RORB RUVBL1 SCN10A SHROOM2 STEAP2 TFCP2L1 THY1 TNF TNFAIP8 TNNT2 TRNAU1AP TSC1 UGT2B15 UNC119 UPF1 VIPR1 VRK1
Column: pone.0123047.s004.xlsx-Table_S3_C5_BP_trt_5_-_trt_0-Unnamed_316
Caption: Romer Biological Process gene set analysis comparing 5 mg/kg morphine (trt5) to control (trt0).(XLSX)  Click here for additional data file

Genes (51): GLI2 GUCY2D HPRT1 HSP90AA1 ID4 IKBKE IKZF3 IL12A IL1A INHBB JAZF1 KCNJ11 KRT7 LAMB1 LDB1 MAPK6 MATK METAP1 MPG MYF6 MYH11 NCOA6 NR0B1 OGT P2RY2 PDS5B PIM1 PLAGL1 PLP1 PRKCI PSMC5 RIC8B RPL6 RPS6KA3 RXRA SCN1B SHROOM3 STRADA TGFB1 THRSP TLR4 TNFAIP8 TNFRSF10D TP53 TSC1 TSFM UGT2B28 USH1C VPS45 VRK2 WARS1
Column: pone.0123047.s004.xlsx-Table_S3_C5_BP_trt_5_-_trt_0-Unnamed_317
Caption: Romer Biological Process gene set analysis comparing 5 mg/kg morphine (trt5) to control (trt0).(XLSX)  Click here for additional data file

Genes (51): GLMN GUCY2F HPS4 HTATIP2 IFNK IKBKG IL10 IL1B IL20 IP6K2 JMJD1C KCNJ12 LAMB3 LANCL2 LCK LIMD1 MAPK8 MCTS1 METAP1D MPO MYH6 MYO6 NDUFA13 NR0B2 OXER1 P2RY4 PEX1 PLAGL1 PLG PMP22 PRKCZ PTTG1 RPS6KA4 RPS6KA6 RRH RYBP SCN2B SIAH1 STRADB TIMM17A TLR7 TNFRSF10D TNFRSF18 TNFRSF1A TPD52L1 TSFM TSPO UGT2B4 USP16 VWF WNK1
Column: pone.0123047.s004.xlsx-Table_S3_C5_BP_trt_5_-_trt_0-Unnamed_318
Caption: Romer Biological Process gene set analysis comparing 5 mg/kg morphine (trt5) to control (trt0).(XLSX)  Click here for additional data file

Genes (49): GFUS GLRB HCAR3 HRK HVCN1 IGF2BP2 IL11 IL12A IL2 IL22RA2 IQCB1 JMY KCNJ15 LAMC1 LDB1 LITAF MAPKAPK2 MDM2 METAP2 MRE11 MYH7 MYOD1 NEUROD2 NR1D2 OXSM PABPC1 PEX10 PLG PMAIP1 POMC PRKD1 RB1 RPS6KA5 RTN1 RXFP3 SAP18 SIX2 STX16 TIMM17B TLR8 TNFRSF18 TNFRSF25 TPP1 TRAF2 TSPAN7 VAPB WAS WNK2 XPC
Column: pone.0123047.s004.xlsx-Table_S3_C5_BP_trt_5_-_trt_0-Unnamed_319
Caption: Romer Biological Process gene set analysis comparing 5 mg/kg morphine (trt5) to control (trt0).(XLSX)  Click here for additional data file

Genes (49): DCSTAMP GMFB HCRTR1 HSP90AA1 ICMT IFNL1 IGFBP3 IL12A IL12B IRF2 JUNB KCNJ2 LAMC2 LEFTY2 LIMD1 LMO4 MARK1 MDM4 MEX3B MSH2 MYL2 MZF1 NEUROG1 NR1H2 PABPC4 PEX12 PMAIP1 PML PPARD PRKD3 RBBP8 RREB1 RTN4 S1PR1 SCAP SFRP5 SIX6 STX18 TIMM23 TNFRSF25 TNFRSF6B TPRA1 TRAF6 TSPAN8 TUFM VCP WNK3 XCL1 XRCC2
Column: pone.0123047.s004.xlsx-Table_S3_C5_BP_trt_5_-_trt_0-Unnamed_320
Caption: Romer Biological Process gene set analysis comparing 5 mg/kg morphine (trt5) to control (trt0).(XLSX)  Click here for additional data file

Genes (51): GFUS GNPAT HCRTR2 HSP90AB1 IFT88 IGSF1 IL12B IL17F IL2RB IL31RA IRF7 JUND KCNJ3 LARGE1 LGALS1 LITAF LMX1B MAP3K20 MARK2 MFN2 MGAT4A MSH3 MYL5 NAA15 NF2 NR1I2 PAH PAIP1 PEX13 PML PPARD PRG3 PRKG1 RBM14 RSF1 RTN4RL1 S1PR2 SCRT1 SHROOM4 SLC40A1 STX5 TIMM44 TNFAIP1 TNFRSF6B TNFRSF8 TRAF7 TSPO TYMS WNK4 XCL1 XCR1
Column: pone.0123047.s004.xlsx-Table_S3_C5_BP_trt_5_-_trt_0-Unnamed_321
Caption: Romer Biological Process gene set analysis comparing 5 mg/kg morphine (trt5) to control (trt0).(XLSX)  Click here for additional data file

Genes (51): CXCL8 ELP1 GPR45 HIPK2 HTATIP2 IGF2R IL12RB1 IL20 IL3 IRF8 KARS1 KCNJ4 LCK LGALS12 LMX1B LRRFIP1 MAP3K20 MARK4 MGAT4B MIA MSH5 MYL6 NAA16 NFAM1 NR2C2 PAICS PCDH15 PEX14 PPARD PPARG PPP1R13B PRKG2 PTGIR RNF14 RTN4RL2 RUNX1 S1PR3 SIN3A SIX3 SLIT1 STX7 TINAGL1 TNFRSF14 TNFRSF8 TNFRSF9 TRIB1 TTPA TUFM TYR XCR1 ZBTB17
Column: pone.0123047.s004.xlsx-Table_S3_C5_BP_trt_5_-_trt_0-Unnamed_322
Caption: Romer Biological Process gene set analysis comparing 5 mg/kg morphine (trt5) to control (trt0).(XLSX)  Click here for additional data file

Genes (49): ADGRG1 HOMER1 HTR1A IKBKB IL11 IL12RB2 IL22RA2 IL4 IRAK1 JAZF1 KAT2A KCNJ5 LDB1 LMX1B LRRFIP1 MAF MAST1 MIF MINK1 MSH6 MYL6B NANOG NFATC1 NR2F2 PAIP1 PCSK9 PEX16 PPP1R13B PPP1R15A PRKX PTH RNF4 RUVBL1 S100B S1PR4 SIRT1 SIX6 SLIT2 SUN2 TLK1 TNFRSF4 TNFRSF9 TNFSF10 TRIB2 TUSC3 UCN2 UCP3 ZACN ZW10
Column: pone.0123047.s004.xlsx-Table_S3_C5_BP_trt_5_-_trt_0-Unnamed_323
Caption: Romer Biological Process gene set analysis comparing 5 mg/kg morphine (trt5) to control (trt0).(XLSX)  Click here for additional data file

Genes (47): ADGRV1 HOMER2 HTR2B IKZF3 IL15 IL27 IL6 INHA IRAG2 IRAK1BP1 JMY KAT5 KCNJ6 LECT2 LTB MAFA MAST2 MIPEP MKI67 MSRA MYL9 NCOA6 NFATC2 NR5A1 PAIP2 PEX19 PEX6 PPP1R15A PPP2CA PTHLH RREB1 RXRA SCN8A SCTR SIRT4 SLC1A1 SMAD2 SUPT7L TMED10 TNFSF10 TNFSF12 TNFSF13 TRIB3 UAP1 UGCG UGDH ZWINT
Column: pone.0123047.s004.xlsx-Table_S3_C5_BP_trt_5_-_trt_0-Unnamed_324
Caption: Romer Biological Process gene set analysis comparing 5 mg/kg morphine (trt5) to control (trt0).(XLSX)  Click here for additional data file

Genes (47): GREM1 HOMER3 HTT IFNL1 IL10 IL18 IL7 INHBA IRAK2 KAT2B KAT7 KCNK1 LHB LRRC4C MAFA MAFF MATK MKNK1 MNAT1 MT3 MYO15A NCOR1 NFATC3 NR6A1 PAIP2B PEX2 PF4 PPP2CA PPP2R1A PRMT1 PTPRJ RUNX1 RYBP SCRG1 SIRT5 SLC1A2 SOD1 SPHK1 SYN3 TMX1 TNFSF12 TNFSF14 TPD52 TSC1 UGDH UGT1A1 UMPS
Column: pone.0123047.s004.xlsx-Table_S3_C5_BP_trt_5_-_trt_0-Unnamed_325
Caption: Romer Biological Process gene set analysis comparing 5 mg/kg morphine (trt5) to control (trt0).(XLSX)  Click here for additional data file

Genes (45): CXCL8 GRIK1 HPGD ICOSLG IL12A IL2 IL3 INHBB ITGB1BP1 KAT6A KCNIP3 KCNK17 LHCGR LST1 MAML1 MCRS1 MKNK2 MNT MUTYH MYO1A NDUFA13 NFE2 NRF1 PCYT1B PEX26 PLAT PPP2R1A PPT1 PRMT2 PXK RUNX3 SAP18 SEMA3B SLA2 SLC1A3 SOX10 SST SYNRG TNF TNFSF14 TNFSF15 TRAF2 TSPYL2 UGT2B10 UPF1
Column: pone.0123047.s004.xlsx-Table_S3_C5_BP_trt_5_-_trt_0-Unnamed_326
Caption: Romer Biological Process gene set analysis comparing 5 mg/kg morphine (trt5) to control (trt0).(XLSX)  Click here for additional data file

Genes (46): GSS HRAS IFI16 IL12B IL20 IL31RA ILF3 INS JAK2 KAT6B KCNK3 KDM5A LHX1 LTA MAML2 MDM2 MMP15 MPL MYO3A MYO6 NEUROD2 NFKB2 NRG1 PCYT2 PEX3 PLCE1 PPT1 PRDX2 PRMT5 PYY RUVBL1 SCAP SEMA4F SLC1A6 SLC2A4RG SOX13 SSTR1 SYT1 TNFSF14 TNFSF15 TNFSF18 TRAF6 TSSK4 UGT2B11 UROS WARS1
Column: pone.0123047.s004.xlsx-Table_S3_C5_BP_trt_5_-_trt_0-Unnamed_327
Caption: Romer Biological Process gene set analysis comparing 5 mg/kg morphine (trt5) to control (trt0).(XLSX)  Click here for additional data file

Genes (46): GSTM3 HRH1 IFNA2 IL17F IL21 IL4 ING1 IPO5 KALRN KAT8 KCNK4 KDM5B LHX3 LUC7L3 MAML3 MERTK MOB1B MS4A2 MYO6 NAE1 NEUROG1 NFX1 NRIP1 PDSS1 PEX6 PLG PRDX2 PRKCA PRMT7 QPRT RXRA SCRT1 SEMA5A SLC26A4 SMAD2 SPHK1 SSTR2 SYTL4 TNFSF18 TNFSF8 TNNT2 TRAT1 UBE2N UGT2B15 WARS1 XYLT1
Column: pone.0123047.s004.xlsx-Table_S3_C5_BP_trt_5_-_trt_0-Unnamed_328
Caption: Romer Biological Process gene set analysis comparing 5 mg/kg morphine (trt5) to control (trt0).(XLSX)  Click here for additional data file

Genes (44): CIAO3 GSTP1 HRH2 IFNB1 IL20 IL27 IL5 ING4 ITLN1 KATNB1 KCNK5 KHDRBS1 LHX6 LY86 MAP2K3 METAP1 MOGS MST1R MYO7A NFAT5 NFYA NSD1 PDSS2 PEX7 PLP1 PRKCA PRKCE PRMT8 RAB3A RYBP SERF1B SIN3A SLC26A5 SMAD3 SPINK5 SSTR3 TAF3 TNFSF8 TNPO1 TOP2A TREM1 UBE2V1 UGT2B17 YARS1
Column: pone.0123047.s004.xlsx-Table_S3_C5_BP_trt_5_-_trt_0-Unnamed_329
Caption: Romer Biological Process gene set analysis comparing 5 mg/kg morphine (trt5) to control (trt0).(XLSX)  Click here for additional data file

Genes (45): HRH3 IFNG IFNL1 IL22RA2 IL6 ING5 IRAG2 ITSN1 KCNK6 KDM5B KHSRP KRIT1 LARGE2 MADD MAP3K13 METAP1D MPDU1 MT3 MYO9A NBN NFATC1 NFYB NHERF4 NUFIP1 PHB1 PML PRKCE PRKCZ PRP4K RAPSN SAP18 SERPINF1 SIRT1 SLC5A7 SMAD4 SPN SSTR4 TAMM41 TOM1 TOP2A TP53 TREM2 UGT2B4 VCP YBX2
Column: pone.0123047.s004.xlsx-Table_S3_C5_BP_trt_5_-_trt_0-Unnamed_330
Caption: Romer Biological Process gene set analysis comparing 5 mg/kg morphine (trt5) to control (trt0).(XLSX)  Click here for additional data file

Genes (45): GYPC HTR1A IFNK IL27 IL3 IL7R INHA KALRN KCNK7 KHDRBS1 KIN LAT LSR MAEA MAST2 MAX METAP2 MSRA MTCP1 MYOF NDUFA12 NFATC2 NFYC NUP62 PEMT PIF1 PPARD PRKCZ PROC PRSS3 RIMS1 SERPINI1 SHOX SIRT4 SLC6A1 SMARCA1 SPON2 SSTR5 TAP2 TOMM22 TP53 TP53BP2 TRIM22 UGT2B7 XRCC4
Column: pone.0123047.s004.xlsx-Table_S3_C5_BP_trt_5_-_trt_0-Unnamed_331
Caption: Romer Biological Process gene set analysis comparing 5 mg/kg morphine (trt5) to control (trt0).(XLSX)  Click here for additional data file

Genes (44): FYRD1 GATB HAND1 HTR1B IFNL1 IGF1 IL31RA IL9 INHBA KCNA1 KCNMB1 KLF10 LAT2 LY6H MAGED1 MAP3K20 MAZ MDFI METTL1 MTMR3 MXD1 MYOM1 NDUFA6 NFATC3 NKRF ORC2 PLA2G1B PPARGC1A PROC PROK2 PSEN1 RIT2 SH3GL1 SIRT5 SKIL SLC6A2 SMARCA2 SPRY2 TAAR1 TOMM34 TP53BP2 TP63 UBE2N WWOX
Column: pone.0123047.s004.xlsx-Table_S3_C5_BP_trt_5_-_trt_0-Unnamed_332
Caption: Romer Biological Process gene set analysis comparing 5 mg/kg morphine (trt5) to control (trt0).(XLSX)  Click here for additional data file

Genes (43): HAND2 HTR1D IGF1R IL3 IL4 ILF2 INHBB KCNA10 KCNMB2 KLF11 LATS1 LYN MAGEH1 MBD1 MDFIC MEX3B MTMR7 MXD4 MYOT NDUFB4 NFATC4 NKX2-5 PA2G4 PEX7 PLD2 PPP1R9B PROK2 PRUNE2 PSEN2 S100A9 SH3GL2 SLA2 SLC6A4 SMARCA5 SSH1 TAAR6 TGFB1 TONSL TP63 TP73 VIPR1 YWHAH ZER1
Column: pone.0123047.s004.xlsx-Table_S3_C5_BP_trt_5_-_trt_0-Unnamed_333
Caption: Romer Biological Process gene set analysis comparing 5 mg/kg morphine (trt5) to control (trt0).(XLSX)  Click here for additional data file

Genes (43): HBEGF HTR1E IGFBP3 IL31RA IL5 ILF3 INS KCNA2 KCNMB3 KLF12 LATS2 MAFB MAL MDFI MDM2 MGAT4A MXI1 MYLIP NDP NDUFS2 NFE2 NLRC3 PATZ1 PFKFB1 PLEK2 PPT1 PRUNE2 PSEN1 PSENEN SCG5 SH3GL3 SLC2A4RG SLC6A5 SMAD2 SMARCAL1 STAB1 TAAR8 TIMM17A TP53 TP73 TPD52L1 VTN ZNF202
Column: pone.0123047.s004.xlsx-Table_S3_C5_BP_trt_5_-_trt_0-Unnamed_334
Caption: Romer Biological Process gene set analysis comparing 5 mg/kg morphine (trt5) to control (trt0).(XLSX)  Click here for additional data file

Genes (44): HCCS HTR1F IKBIP IL4 IL6 ING2 IP6K2 KCNA3 KCNMB4 KLF13 KLF4 LAX1 MAL MALT1 MDFIC MDM4 MGAT4B MYC MYLK NDUFB9 NDUFS8 NFE2L1 NLRP3 PAWR PGGT1B PMAIP1 PRG3 PSEN1 PSEN2 PTCH1 PTEN SCN1B SHC3 SLIT2 SMAD2 SMAD3 SMARCB1 STK4 TAAR9 TIMM17B TPD52L1 TPR TPT1 WAS
Column: pone.0123047.s004.xlsx-Table_S3_C5_BP_trt_5_-_trt_0-Unnamed_335
Caption: Romer Biological Process gene set analysis comparing 5 mg/kg morphine (trt5) to control (trt0).(XLSX)  Click here for additional data file

Genes (42): HCK HTR2A IKBKE IL5 IL7 ING4 IQCB1 KCNA4 KCNN1 KLF4 KLK8 LCK MAP1S MDM2 MECP2 MINK1 MYO16 MYO3A NEK11 NF1 NFE2L2 NME2 PAX8 PGS1 PML PROC PSEN2 PTEN PTH SCN2B SHH SMAD3 SMARCA2 SMARCC1 SNAPIN STX2 TAC3 TIMM23 TPT1 TRADD TRAK1 XBP1
Column: pone.0123047.s004.xlsx-Table_S3_C5_BP_trt_5_-_trt_0-Unnamed_336
Caption: Romer Biological Process gene set analysis comparing 5 mg/kg morphine (trt5) to control (trt0).(XLSX)  Click here for additional data file

Genes (43): HCLS1 HTR2B IKBKG IL6 IL9 INHA IRF2 KCNA5 KCNN3 KLF5 KNG1 LGALS1 MAP3K10 MAP4K1 MDM4 MED1 MIPEP MYOD1 NF1 NFAT5 NFE2L3 NOD2 PBX1 PI4K2A POLRMT PROK2 PTEN PTH PTK2B PTPRC SEMA3B SHOX2 SMAD4 SMARCA5 SMARCC2 SNCAIP SYK TACR1 TIMM44 TRADD TRAF3 TRAM1 YTHDF2
Column: pone.0123047.s004.xlsx-Table_S3_C5_BP_trt_5_-_trt_0-Unnamed_337
Caption: Romer Biological Process gene set analysis comparing 5 mg/kg morphine (trt5) to control (trt0).(XLSX)  Click here for additional data file

Genes (44): HDAC4 HTR4 IL11 IL7R ILF2 INHBA IRF7 KCNA6 KCNN4 KLF7 KRT18 LGALS9 MAP3K5 MAP4K2 MECP2 MED12 MKNK1 NAA10 NAA35 NFATC3 NFE2 NFIC NOTCH2 PBX3 PI4KA POP4 PROS1 PTH PTK2B PTK6 PYCARD SEMA4F SHROOM2 SMARCA1 SMARCAL1 SMARCD1 SOD1 TACR2 TAOK2 TINAGL1 TRAF3 TRAF7 TRIP6 ZAP70
Column: pone.0123047.s004.xlsx-Table_S3_C5_BP_trt_5_-_trt_0-Unnamed_338
Caption: Romer Biological Process gene set analysis comparing 5 mg/kg morphine (trt5) to control (trt0).(XLSX)  Click here for additional data file

Genes (44): HACD1 HDAC5 HTR5A IL12A IL9 ILF3 INHBB IRF8 KCNAB1 KCNQ1 KLF9 KRT4 LHCGR MAP4K2 MAPK12 MED1 MED13 MKNK2 NAA15 NAB2 NFATC4 NFIL3 NLGN1 NOTCH4 PBX4 PI4KB POT1 PRSS2 PTK2B PTPN6 RASA1 SEMA5A SHROOM4 SMARCA2 SMARCB1 SMARCD2 SORD TACR3 TBX1 TLK1 TRAF7 TRAIP TRNT1 ZBTB16
Column: pone.0123047.s004.xlsx-Table_S3_C5_BP_trt_5_-_trt_0-Unnamed_339
Caption: Romer Biological Process gene set analysis comparing 5 mg/kg morphine (trt5) to control (trt0).(XLSX)  Click here for additional data file

Genes (43): HDAC7 HTR6 IL12B ILF2 INHA IRF2 JAZF1 KCNAB3 KCNQ2 LANCL2 LDB1 LIMK1 MAPK1 MATK MED12 MED14 MMP15 NAA16 NAMPT NFE2L1 NFIX NMU NPAS2 PCBD2 PIGA PPARGC1A PTEN PTPN12 PTPN6 PTPRC RELA SIAH1 SMARCA5 SMARCC1 SMARCD3 SRI TAS2R1 TBX10 TMED10 TRAIP TRIAP1 TRPC4AP ZEB1
Column: pone.0123047.s004.xlsx-Table_S3_C5_BP_trt_5_-_trt_0-Unnamed_340
Caption: Romer Biological Process gene set analysis comparing 5 mg/kg morphine (trt5) to control (trt0).(XLSX)  Click here for additional data file

Genes (43): HDAC9 HTR7 IL12RB1 ILF3 INHBA IRF4 JMY KCNB2 KCNQ3 LATS1 LIMD1 LITAF MAPK12 MATN3 MED13 MED17 MOB1B NAA50 NANOG NDC1 NFKB1 NMUR1 NPM1 PCGF6 PIGB PPT1 PTGS1 PTPN13 PTPRC PYCARD RHOB SH2D1A SIM1 SMARCAL1 SMARCC2 SMARCE1 SST TBL3 TBX19 TRIAP1 TRPS1 TXNDC5 ZNF675
Column: pone.0123047.s004.xlsx-Table_S3_C5_BP_trt_5_-_trt_0-Unnamed_341
Caption: Romer Biological Process gene set analysis comparing 5 mg/kg morphine (trt5) to control (trt0).(XLSX)  Click here for additional data file

Genes (43): HES1 IFITM1 IL12RB2 ING2 INHBB IRF7 KAT2B KCNC1 KCNQ4 LATS2 LITAF LPAR2 MAPK8 MBNL1 MED14 MED20 MOGS NAE1 NAP1L1 NFKB2 NFRKB NMUR2 NR0B1 PDCD4 PIGC PRC1 PTGS2 PTPN14 PYCARD RAF1 RIPK3 SHH SIM2 SMARCB1 SMARCD1 SNAI2 STRN4 TBX3 TBXA2R TMX1 TSC1 TXNDC5 UNC13B
Column: pone.0123047.s004.xlsx-Table_S3_C5_BP_trt_5_-_trt_0-Unnamed_342
Caption: Romer Biological Process gene set analysis comparing 5 mg/kg morphine (trt5) to control (trt0).(XLSX)  Click here for additional data file

Genes (43): HESX1 IFNA2 IL15 ING4 IP6K2 IRF8 KAT6A KCNC3 KCNS1 LAX1 LMO4 LPAR3 MAPT MDGA1 MED16 MED21 MPDU1 NAGPA NASP NFRKB NFX1 NOS1 NR0B2 PER1 PIGF PREX1 PTPN18 PTPRC RAF1 RASA1 RNF7 SIGLEC6 SIX3 SMARCC1 SMARCD2 SNF8 STX1B TBX4 TNF TRHR TSPO UNC13B UTP11
Column: pone.0123047.s004.xlsx-Table_S3_C5_BP_trt_5_-_trt_0-Unnamed_343
Caption: Romer Biological Process gene set analysis comparing 5 mg/kg morphine (trt5) to control (trt0).(XLSX)  Click here for additional data file

Genes (43): HEY1 IFNAR1 IL18 INHA IRF4 ITGB2 KAT6B KCNC4 KCNS3 LDB1 LMX1B LTB4R MBNL1 MDK MED17 MED23 MSRA NCK1 NCSTN NFX1 NHEJ1 NOVA1 NR1D2 PEX14 PIGG PRKG1 PTPN2 RAB3A RASA1 RELA RNH1 SIRPG SLIT1 SMARCC2 SMARCD3 SNW1 SYN1 TBX5 TNFSF14 TSHB UHMK1 UTP11 VCP
Column: pone.0123047.s004.xlsx-Table_S3_C5_BP_trt_5_-_trt_0-Unnamed_344
Caption: Romer Biological Process gene set analysis comparing 5 mg/kg morphine (trt5) to control (trt0).(XLSX)  Click here for additional data file

Genes (42): HEY2 IFNAR2 IL2 INHBA ITLN1 KAT8 KCND3 KCNV1 LDOC1 LRRFIP1 LTB4R2 MCL1 MEA1 MED20 MED26 MTMR3 NCK2 NDUFS4 NFYA NLRP3 NPBWR1 NR1H2 PFDN5 PIGH PRMT7 PTPN21 RASA1 RELA RHOB ROBO1 SLC1A1 SLIT2 SMARCD1 SMARCE1 SOD2 SYN2 TBX6 TNNT2 TSHR UPF1 VCP VEGFA
Column: pone.0123047.s004.xlsx-Table_S3_C5_BP_trt_5_-_trt_0-Unnamed_345
Caption: Romer Biological Process gene set analysis comparing 5 mg/kg morphine (trt5) to control (trt0).(XLSX)  Click here for additional data file

Genes (43): CRIPTO HEYL IFNB1 IL20 INHBB JAZF1 JMY KATNB1 KCNE1 KDELR1 LIF LSM1 LTBR MDGA1 MED21 MED27 MEF2A MTMR7 NDN NEDD8 NFYB NMI NPBWR2 NR1I2 PHB1 PIGK PRMT8 PTPN22 RASGRP4 RHOB RHOT1 ROBO2 SLC1A2 SLIT3 SMARCD2 SNAI2 SOX12 SYN3 TNPO1 UCN UPF2 VEGFA WRN
Column: pone.0123047.s004.xlsx-Table_S3_C5_BP_trt_5_-_trt_0-Unnamed_346
Caption: Romer Biological Process gene set analysis comparing 5 mg/kg morphine (trt5) to control (trt0).(XLSX)  Click here for additional data file

Genes (43): HMGCR IFNG IL21 INS JMJD1C KAT6A KCNE2 KDELR2 KDM5B LIMA1 LSM3 LYN MDGA2 MED23 MED6 MEF2B MYLIP NDP NEK11 NFYC NOD1 NPC1L1 NR2C2 PHF12 PIGO PTGES3 PTPN3 RB1 RHOT1 RHOT2 RPS3A SLC1A3 SMARCD3 SMN1 SNAPC2 SOX18 SYPL1 TGFB1 TOM1 USE1 VIP WRN XIAP
Column: pone.0123047.s004.xlsx-Table_S3_C5_BP_trt_5_-_trt_0-Unnamed_347
Caption: Romer Biological Process gene set analysis comparing 5 mg/kg morphine (trt5) to control (trt0).(XLSX)  Click here for additional data file

Genes (42): HNF1B IFNGR2 IL27 IRAK3 JMY KAT6B KCNF1 KHDRBS1 LSM4 LST1 MADD MDM4 MED24 MED7 MEF2C MYLK NDUFS4 NEK4 NKX2-5 NOX4 NPFF NR2F2 PHF21A PIGS PTPN4 PYY RDH12 RHOT2 RIPK1 RRAGA SLC1A6 SMARCA1 SMARCE1 SNAPC3 SOX21 SYT1 TGFB2 TOMM22 UXT VIPR1 XIAP YWHAZ
Column: pone.0123047.s004.xlsx-Table_S3_C5_BP_trt_5_-_trt_0-Unnamed_348
Caption: Romer Biological Process gene set analysis comparing 5 mg/kg morphine (trt5) to control (trt0).(XLSX)  Click here for additional data file

Genes (43): HOXA13 IFNK IFNL1 IRF2 JUNB KAT8 KCNG2 KIF13B KLF10 LSM5 MAFB MALT1 MAP3K20 MED26 MEF2D MEIS2 MIF MYO3A NEK6 NF1 NKX2-8 NPHP1 NPM1 NR5A1 PHF5A PIGT PTPN5 RAB22A REN RIPK1 RIPK3 RTKN SLC5A7 SMPD1 SNAI2 SNAPC4 SOX30 SYT5 TGFB3 TOMM34 VAMP3 WASF2 YWHAZ
Column: pone.0123047.s004.xlsx-Table_S3_C5_BP_trt_5_-_trt_0-Unnamed_349
Caption: Romer Biological Process gene set analysis comparing 5 mg/kg morphine (trt5) to control (trt0).(XLSX)  Click here for additional data file

Paper: PMC4386824 (part 30 of 41)
